Paper: PMC10919703
Gene lists read by software from the paper's tables and supplementary files (Rummagene). Names were converted to human gene symbols, whatever the organism studied; row order is not kept.

Column: NarraJ-3-e301.nxml-Table_1-Sequence_Wild_type
Genes (6): GLYAT UGT8 TAT AGA AGT SERPINA1
